Paper: PMC7970426
Source: Rummagene, which extracts columns of genes from supplementary tables. Genes are given as human symbols even where the study used another organism, and not in the table's order.

Column: mmc2.xlsx-Fig_1A_FAO-Genes
Caption: Multimedia component 2
Genes (25): ACAA2 ACAD9 ACADL ACADM ACADS ACADVL ACAT1 ACSL1 CD36 CPT1A CPT2 CRAT DECR1 ECH1 ECHS1 ECI1 ECI2 FABP3 FABP5 HADH HADHA HADHB SLC22A1 SLC22A5 SLC25A20

Column: mmc2.xlsx-Fig_2B_OxPhos-Genes
Caption: Multimedia component 2
Genes (79): ATP5F1A ATP5F1B ATP5F1C ATP5F1D ATP5IF1 ATP5ME ATP5MF ATP5MG ATP5MK ATP5PB ATP5PD ATP5PF ATP5PO COQ9 COX4I1 COX5A COX5B COX6A1 COX6B1 COX6C COX7A1 COX7A2 COX7A2L COX7C COX8A COXFA4 CYC1 CYCS DMAC2L MT-ATP6 MT-ATP8 MT-CO2 MT-CO3 MT-CYB MT-ND3 MT-ND4 NDUFA10 NDUFA11 NDUFA12 NDUFA13 NDUFA2 NDUFA3 NDUFA5 NDUFA6 NDUFA7 NDUFA8 NDUFA9 NDUFAB1 NDUFB1 NDUFB10 NDUFB11 NDUFB3 NDUFB4 NDUFB5 NDUFB6 NDUFB8 NDUFB9 NDUFC2 NDUFS1 NDUFS2 NDUFS3 NDUFS4 NDUFS5 NDUFS6 NDUFS7 NDUFS8 NDUFV1 NDUFV2 NDUFV3 SDHA SDHAF2 UQCR10 UQCR11 UQCRB UQCRC1 UQCRC2 UQCRFS1 UQCRH UQCRQ

Column: mmc2.xlsx-glycolysis-TCA-Genes
Caption: Multimedia component 2
Genes (58): ACO2 ADPGK ALDOA ALDOB ALDOC BPGM CS DLAT DLD DLST ENO1 ENO2 ENO3 FAHD1 FH FOXK1 GAPDH GCK GPI HK1 HK2 IDH2 IDH3A IDH3B IDH3G LDHA LDHB MDH2 ME2 ME3 MPC2 NNT OGDH PC PDHA1 PDHB PDHX PDP1 PFKFB1 PFKFB2 PFKL PFKM PFKP PGAM1 PGAM2 PGK1 PGM1 PGM2 PGM2L1 PGP PKM SDHA SDHAF2 SDHB SUCLA2 SUCLG1 SUCLG2 TPI1

Column: mmc2.xlsx-Figure_3A_fu-fiss-mitop-Genes
Caption: Multimedia component 2
Genes (24): ACTR10 ARMCX3 BECN1 DNM1L FIS1 MAP1A MAP1B MAP1LC3B MAP1S MFF MFN1 MFN2 MIGA1 MSTO1 MTFR1 MTFR1L OPA1 RHOT1 RHOT2 SQSTM1 STOML2 USP15 VAT1 WASF1

Column: mmc2.xlsx-Assembly-Genes
Caption: Multimedia component 2
Genes (33): ACAD9 AIFM1 APOO APOOL BCS1L CHCHD3 CHCHD4 CHCHD6 COA3 COA4 COX17 COX20 ECSIT IMMT LRPPRC LYRM7 MICOS10 MICOS13 NDUFAF2 NDUFAF3 NDUFAF4 NUBPL OXA1L PHB2 SAMM50 SCO1 SDHAF2 SDHAF4 SMIM20 SURF1 TMEM126A UQCC1 UQCC2

Column: mmc2.xlsx-Organization-Genes
Caption: Multimedia component 2
Genes (50): AGK AIP AKT1 BAD BAX BCL2L1 BID CHCHD4 DNAJA1 DNAJC19 FBXO7 GRPEL1 HK1 HK2 HSP90AA1 HSPA4 HSPD1 MGARP MIPEP MTCH2 OXA1L PITRM1 PMPCA PMPCB PNPT1 POLDIP2 SAMM50 SLC25A4 SLC25A5 SLC25A6 SLIRP SSBP1 SUPV3L1 TIMM10 TIMM13 TIMM22 TIMM29 TIMM44 TIMM50 TIMM8A TIMM8B TIMM9 TOMM20 TOMM22 TOMM34 TOMM40 TOMM5 TOMM6 TOMM7 TOMM70

Column: mmc2.xlsx-Calcium-Genes
Caption: Multimedia component 2
Genes (16): AFG3L2 BCAP31 BNIP3 LETM1 MAIP1 MCU MCUB MICU1 MICU2 PDZD8 RAP1GDS1 SLC25A12 SLC25A13 SLC25A24 SMDT1 TGM2

Column: mmc2.xlsx-Antioxidant_network-Genes
Caption: Multimedia component 2
Genes (52): CAT CCS G6PD GPX1 GPX4 GPX7 GPX8 GSR GSS GSTK1 GSTM1 GSTM2 GSTM3 GSTO1 GSTP1 GSTT1 GSTT2B H6PD MGST1 MGST3 NLRX1 NQO1 NXN OXR1 PGD PGLS PRDX1 PRDX2 PRDX3 PRDX4 PRDX5 PRDX6 PXDN RPIA RPS3 SELENOO SELENOS SOD1 SOD2 SOD3 TALDO1 TXN TXN2 TXNDC12 TXNDC15 TXNDC17 TXNDC5 TXNDC9 TXNIP TXNL1 TXNRD1 TXNRD2

Column: mmc2.xlsx-Stress_response-Genes
Caption: Multimedia component 2
Genes (18): AIFM1 APEX1 CDK1 CYCS HTRA2 LONP1 MPV17 MSRA MSRB2 MSRB3 NUDT2 PARK7 PNPT1 PPIF PYCR1 PYCR2 SRC VRK2

Column: mmc3.xlsx-VLCAD_p_0_05-Gene
Caption: Multimedia component 3
Genes (588): AARS1 AASS AATF ABCC4 ABHD16A ABLIM3 ACAA2 ACACA ACAD9 ACADS ACADVL ACSL1 ADAM10 ADAM9 AFG2A AFTPH AGL AGO2 AGPAT3 AHCYL1 AIDA AKAP11 AKAP8 AKAP8L AKAP9 ALDH2 ALDH3A2 ALDH6A1 ALDH7A1 ALG2 ALPK2 ANAPC1 ANKFY1 ANKHD1 ANO6 AP1S2 AP2S1 ARF1 ARF5 ARF6 ARHGEF11 ARHGEF40 ARID1A ARL2 ARMCX3 ARPC5L ASPSCR1 ATP1A1 ATP1B3 ATP5F1D ATPAF1 ATRX B3GLCT BAG3 BCAR1 BCKDHB BICD2 BLMH BRD10 C19orf25 C2CD2 C2CD5 C6orf120 CANT1 CAPRIN1 CAPZB CARD19 CARS1 CASK CASP3 CCAR1 CCDC50 CCDC90B CCDC93 CCT2 CCT7 CD151 CD68 CDC16 CDC42EP3 CDK1 CDK5 CEBPB CEMIP CEP170B CEP43 CHID1 CHSY1 CLGN CLPB CLPP CLTB CMC1 CMTR1 CNBP CNOT10 CNP CNRIP1 CNST COA4 COASY COG2 COG7 COL17A1 COPRS COPS9 COQ8B CORO7 COX17 CRAT CRNKL1 CSNK2A1 CTBP1 CTHRC1 CUL7 CYP1B1 CYP51A1 DARS1 DCTN4 DDX17 DDX20 DDX24 DDX39A DENND4C DERA DGCR8 DHRS4 DHTKD1 DHX15 DHX29 DHX32 DHX36 DHX40 DIPK1A DKK3 DLC1 DLST DNAJA1 DNAJA4 DNAJC11 DNAJC13 DNAJC21 DNTTIP2 DPYD DSG2 DSN1 DYNLT3 EDEM3 EEF1D EFR3A EHD3 EIF2B2 EIF2B3 EIF2B4 EIF2D EIF3J EIF4A3 EIF4E2 ELAC2 EMC10 EMC4 ENO2 ENO3 EPHX1 EPN2 EPRS1 ETFRF1 EXOC2 EXOSC6 F3 FADS1 FADS2 FAM8A1 FBLL1 FBLN2 FBXO44 FBXW11 FERMT2 FIBP FKBP14 FKBP4 FMR1 FNTA FOSL1 FRMD6 FSTL1 FUBP3 FZD7 G3BP1 G3BP2 GADD45GIP1 GALK1 GBF1 GCC2 GEMIN4 GJA1 GK GLRX3 GNA13 GNAI3 GNB2 GNG2 GNL3 GOLGA1 GOLGA4 GOLGA5 GOLPH3L GOSR1 GSTT1 GTF3C4 H3-3A H3C1 H4C1 H6PD HDAC2 HDHD5 HEATR5A HIGD1A HLA-E HMGA1 HMGA2 HMGN1 HMOX2 HNRNPAB HNRNPR HNRNPU HSD17B11 HSPA2 HSPA9 HSPB6 HYCC1 HYPK IARS1 IDH3B IFIT5 IMMT INTS4 IQGAP1 IRAK1 ISCU IST1 ITFG1 ITGA8 ITGB1 ITGB6 ITPRID2 JAK1 JCAD JUN KIF15 KRT18 LACC1 LANCL1 LANCL2 LAP3 LARP4 LARP4B LARS1 LARS2 LAYN LDAF1 LDLR LEO1 LETM1 LMCD1 LMO7 LOX LRP1 LRRC31 LRRC8A LSM14B LSM2 LYAR LYRM7 MACF1 MACO1 MAIP1 MANF MAP1B MAP3K7 MBD3 MDC1 MDFIC MICAL3 MICOS10 MKI67 MMP2 MOB4 MPHOSPH10 MPHOSPH6 MPI MRFAP1 MRGPRF MRPL40 MRPL41 MRPL43 MRPL49 MRPL54 MRPL55 MRPS31 MTA2 MTCH1 MTPAP MTRES1 MYADM MYL6B MYO1B MYO1C MYO1D NACC1 NADK2 NAPG NAXD NBAS NCOR2 NCS1 NDUFA12 NDUFA2 NDUFA5 NDUFB1 NDUFB8 NDUFS6 NDUFS8 NDUFV2 NFIX NFU1 NHERF2 NIPSNAP2 NMI NNMT NOAZFP NOL10 NOP14 NOP16 NOP2 NPM1 NRM NSMAF NTM NUDT21 NUP160 NUP205 NUP37 NUP42 NUP85 NXF1 OSBPL11 OSTM1 OTUD4 PAF1 PALM PALS1 PAPSS1 PARN PATL1 PBRM1 PCCA PCYT1A PDCL3 PDIA5 PDS5B PGM5 PHRF1 PI4KA PIP4K2B PLEC PLPP3 PNPLA1 PODXL POGLUT3 POLA2 POLE3 POLR1G POLR2B POLR2L POM121C POTEF PPFIBP1 PPID PPIE PPIL1 PPIP5K2 PPP1R10 PPP1R12A PPP2R5C PPP3CB PPT1 PRCP PRKAA1 PRKD2 PRKRA PRMT1 PRPF19 PRPF8 PRPSAP1 PRR16 PSAT1 PSMB3 PSMB4 PSMB5 PSMB6 PSMB8 PSMC3 PSMD12 PSMD6 PTBP1 PTCD3 PTPN9 PTRH1 PUF60 PURB PYGL RAB11FIP5 RAB12 RAB34 RAB35 RAB4A RAC2 RANGAP1 RAPH1 RARS2 RASA3 RBM39 RBM4 RCC1 RCC2 RECK RECQL RFC4 RHOA RHOB RHOBTB3 RNF20 RNF213 RPL10A RPL18A RPL21 RPL31 RPL32 RPL35 RPL35A RPL8 RPS13 RPS4X RPTOR RSF1 RTL8C RTRAF RXRB SALL3 SAP30BP SAR1A SARS2 SART3 SCCPDH SCIN SCOC SDC1 SDHAF4 SELENOH SEPHS2 SERAC1 SERBP1 SERPINF1 SERPINF2 SF3A3 SFXN3 SH3BP4 SIN3B SIRT5 SLAIN2 SLC16A7 SLC25A24 SLC27A1 SLC39A7 SLC75A1 SLC9A7 SMARCE1 SMC3 SMCHD1 SMU1 SNAP29 SNCG SNRNP200 SNRPD3 SNTB2 SNU13 SNX4 SNX7 SNX9 SOD3 SPATS2L SPG11 SPTAN1 SRP68 SRRM1 SRSF3 SRSF9 SSBP1 SSRP1 STAT6 STAU1 STEAP3 STK4 STOM STRN3 STS STUB1 STXBP1 STXBP3 SYDE1 TAB1 TACC2 TACO1 TAGLN3 TAP2 TAPBP TBC1D22A TBL1XR1 TCEA1 TEAD1 TFCP2 TGFBR1 TJP2 TMED3 TMEM258 TMEM33 TMEM43 TMEM97 TMF1 TMT1A TNFRSF10B TOP2B TOX4 TPP2 TPR TRA2B TRAM1 TRIM32 TSFM TSG101 TSPO TTC1 TUFM TUSC2 TUSC3 TXNDC15 TXNDC9 UBAP2 UBE2A UBE4A UBL7 UBQLN4 UBR2 UFL1 UGGT1 UGGT2 UGP2 UHRF1 UHRF2 UMAD1 UQCRB USP10 VARS1 VAV2 VKORC1L1 VPS11 VPS13C VPS16 VPS18 VPS35L VPS39 WARS1 WASHC4 WASHC5 WDFY3 WDR55 WDR77 WDR82 WTAP XRN1 YES1 ZC3H7A ZC3HC1 ZCCHC8 ZFR ZGPAT ZMAT2

Column: mmc3.xlsx-VLCAD_2fc-Gene
Caption: Multimedia component 3
Genes (139): AASS ABCC4 ABLIM3 ACADVL ACSL1 ADAM9 ALDH2 ANO6 AP2S1 ARID1A BCKDHB BRD10 C2CD2 C2CD5 CD151 CD68 CDC42EP3 CEMIP CHSY1 CNBP COG2 CTBP1 CTHRC1 CYP1B1 DDX20 DENND4C DHTKD1 DHX32 DHX40 DIPK1A DKK3 DSG2 DYNLT3 EIF4E2 EMC4 EPHX1 FADS2 FBLN2 FBXO44 FERMT2 FIBP GADD45GIP1 GJA1 GK GNA13 GNAI3 GNG2 GSTT1 H6PD HDHD5 HMGA1 HMGA2 HMGN1 HNRNPAB HSPB6 HYPK IFIT5 IMMT ITGA8 JCAD KRT18 LACC1 LARS2 LMO7 LRRC8A LSM14B MAP1B MAP3K7 MICOS10 MKI67 MPHOSPH6 MRFAP1 MRPL54 MTPAP MYL6B MYO1C MYO1D NAXD NHERF2 NNMT NOL10 NSMAF NUP42 NUP85 PALM PATL1 PCCA PGM5 PHRF1 PLPP3 PNPLA1 PODXL POLA2 POLR1G POM121C PPID PPP3CB PRR16 PSMB8 RAB4A RAC2 RAPH1 RARS2 RHOBTB3 SALL3 SCIN SDC1 SEPHS2 SEPTIN10 SERAC1 SERBP1 SERPINF1 SFXN3 SLAIN2 SLC16A7 SLC27A1 SNCG SOD3 SRSF9 STAT6 STEAP3 STOM STS TACC2 TAGLN3 TAP2 TCEA1 TGFBR1 TJP2 TMED3 TMEM258 TMEM43 TMEM97 TMT1A TRAM1 TUSC3 TXNDC15 VAV2 YES1

Column: mmc3.xlsx-TFP_p_0_05-Gene
Caption: Multimedia component 3
Genes (262): ABCF3 ABHD16A ABR ACACA ACBD5 ACTG1 ADAM10 AIDA AKAP8L AMOTL2 ANXA6 ARAP1 ARHGAP31 ARHGAP35 ARHGEF11 ARL2 ASPH ASPSCR1 ATP12A ATP1A1 ATP1B3 ATP5F1D BCAR1 BICD2 BLOC1S4 BORCS6 C1orf198 C2CD2 C6orf120 CALD1 CAPZA1 CAPZA2 CAPZB CAT CCDC137 CCDC186 CD46 CDC42BPB CDC42EP3 CDK5 CELF2 CFAP99 CHCHD6 CHLSN CLEC16A CNRIP1 CNST COASY COPB1 COPS7A COX17 CRYAB CUX1 DCK DCP1A DCPH1 DDX19A DES DIDO1 DLST DNAJA4 DNASE2 DPYD DSN1 DTX3L DUSP3 EBNA1BP2 EEF1E1 EHD3 EIF2B2 EIF2B5 EIF2S2 EIF3J EIF4E2 ELOA EMD ENO3 EXOC7 EXTL2 FAM177A1 FBXO40 FKBP10 FKBP4 FLNB FRMD6 FSTL1 FUBP3 FUT8 G3BP1 GALK1 GBE1 GLP2R GMPR2 GOLGA5 GOSR1 GRID2 GSTT1 HAX1 HDHD5 HECTD3 HELZ HLA-B HLA-C HMGN1 HMOX2 HNRNPA1 HNRNPAB HNRNPH2 HSPA9 IER5 IGF2BP1 INTS4 IST1 ITFG1 ITGA7 ITGB3 JAK1 JCAD KANK2 LAMTOR5 LARP4 LEMD2 LGALS3BP LPAR1 LPXN LRP1 LRRC8A LRRC8C LSG1 LSM2 LYRM7 MAGED1 MALT1 MCRS1 MECP2 MIMS2 MLF2 MMAB MOB4 MPDZ MRGPRF MRPL30 MRPL49 MRPL55 MSRB3 MTIF3 MYADM MYL12A MYL6 MYL6B NAA15 NAA25 NACC1 NAXD NCKAP1 NCOR2 NEDD4 NHERF2 NMI NOP16 NOP2 NOSIP NPEPPS NUP37 OSTM1 OTUD4 PABPN1 PAF1 PALS1 PATL1 PDLIM4 PIK3C2A PLA2G15 PLEC PLPP3 PNPLA1 POLE3 POLR1G POR PPFIBP1 PPID PPP1R12A PRKAB1 PRKAR1A PRKD2 PRKD3 PRPSAP2 PSMA1 PSMB6 PSMB8 PSMD12 PTP4A1 PTPRS PUF60 PUS7 RAB11FIP5 RAB12 RAB7A RAPH1 RASAL2 RBM4 RING1 RPL29 RPP25 RPS6KA3 RRAS2 RRP15 RRS1 RTN2 SAMD9 SAR1B SCAF11 SCIN SCPEP1 SDCBP SELENBP1 SELENOH SEPTIN10 SERBP1 SERF2 SERPINB8 SH3BP5L SHROOM3 SLC16A7 SLC9A7 SLIT3 SMAD4 SNRPE SNX2 SNX9 SPATS2L SRR SRSF9 STAT6 STS TAB1 TAGLN3 TAOK3 TAPBP TCEA1 TIMCC TMED3 TMEM230 TMEM33 TMEM97 TNFAIP2 TOX4 TP53I11 TPM1 TPM4 TRIM69 TSPAN3 TTYH3 TXNDC12 TXNDC15 TXNDC9 USE1 VPS16 WIZ ZC3H13 ZCCHC8 ZRANB2

Column: mmc3.xlsx-TFP_2fc-Gene
Caption: Multimedia component 3
Genes (71): ARHGAP31 ASPSCR1 C2CD2 CALD1 CCDC186 CDC42EP3 CDK5 CFAP99 DES DPYD EIF4E2 ELOA FAM177A1 FBXO40 GBE1 GLP2R GRID2 GSTT1 HDHD5 HLA-C HMGN1 HNRNPAB INTS4 ITGA7 ITGB3 JCAD LRRC8A LRRC8C LSG1 MLF2 MRGPRF MYADM MYL12A MYL6B NAA15 NAXD NCOR2 NHERF2 NOP2 NUP37 PATL1 PIK3C2A PLPP3 PNPLA1 POLE3 POLR1G PRKD2 PSMB8 PTPRS RAPH1 RING1 RRP15 RTN2 SCIN SELENBP1 SERBP1 SERF2 SHROOM3 SLC16A7 SNX9 SRR SRSF9 STS TAGLN3 TCEA1 TMED3 TMEM230 TMEM33 TMEM97 TNFAIP2 TP53I11

Column: mmc3.xlsx-Common-Common_decreased
Caption: Multimedia component 3
Genes (14): GSTT1 HDHD5 LRRC8A NAXD PATL1 PLPP3 PSMB8 SEPTIN10 SLC16A7 SNX9 STAT6 STS TMED3 TMEM97

Column: mmc3.xlsx-Common-Common_increaced
Caption: Multimedia component 3
Genes (92): ABHD16A ACACA ADAM10 AIDA AKAP8L ARHGEF11 ARL2 ASPSCR1 ATP1A1 ATP1B3 ATP5F1D BCAR1 BICD2 C2CD2 C6orf120 CAPZB CDC42EP3 CNRIP1 CNST COASY COX17 DLST DNAJA4 DPYD DSN1 EIF2B2 EIF3J EIF4E2 ENO3 FKBP4 FRMD6 FSTL1 FUBP3 G3BP1 GALK1 GOLGA5 GOSR1 HMGN1 HMOX2 HNRNPAB HSPA9 INTS4 IST1 ITFG1 JAK1 JCAD LARP4 LRP1 LSM2 LYRM7 MOB4 MRPL49 MRPL55 MYL6B NACC1 NCOR2 NHERF2 NMI NOP16 NOP2 OSTM1 OTUD4 PAF1 PALS1 PLEC PNPLA1 POLE3 POLR1G PPFIBP1 PPID PPP1R12A PSMB6 PSMD12 PUF60 RAB11FIP5 RAB12 RAPH1 RBM4 SCIN SELENOH SERBP1 SLC9A7 SNRPB SPATS2L SRSF9 TAB1 TAGLN3 TCEA1 TOX4 TXNDC15 TXNDC9 ZCCHC8

Column: mmc3.xlsx-Common-Discordant_change
Caption: Multimedia component 3
Genes (8): CDK5 EHD3 MRGPRF MYADM NUP37 PRKD2 TAPBP TMEM33

Column: mmc3.xlsx-VLCAD_mito_proteins-Genes
Caption: Multimedia component 3
Genes (681): AARS2 AASS ABAT ABCB6 ABCB7 ABCD3 ABCE1 ABHD10 ABHD11 ACAA1 ACAA2 ACACA ACAD11 ACAD9 ACADM ACADS ACADSB ACADVL ACAT1 ACLY ACO2 ACOT13 ACOT7 ACOT9 ACP1 ACSF2 ACSL1 AFG3L2 AGK AHCYL1 AIFM1 AIFM2 AIP AK2 AK3 AK4 AK6 AKR7A2 ALDH18A1 ALDH1B1 ALDH1L1 ALDH1L2 ALDH2 ALDH3A2 ALDH4A1 ALDH6A1 ALDH7A1 ALDH9A1 APEX1 APOO APOOL ARF5 ARL2 ARMC10 ARMCX1 ARMCX2 ARMCX3 ATAD1 ATAD3A ATF2 ATP5F1A ATP5F1B ATP5F1C ATP5F1D ATP5IF1 ATP5ME ATP5MF ATP5MG ATP5MJ ATP5MK ATP5PB ATP5PD ATP5PF ATP5PO ATPAF1 BAD BAX BCAT2 BCKDHA BCKDHB BCKDK BCL2L1 BCL2L13 BCS1L BID BLOC1S1 BNIP1 BNIP3 BNIP3L C1QBP C8orf82 CA5B CAD CARD19 CARS2 CASP3 CAT CAVIN1 CBR3 CCDC51 CCDC90B CDK1 CHCHD1 CHCHD2 CHCHD3 CHCHD4 CHCHD6 CHPF CIAPIN1 CISD1 CLPB CLPP CLPX CLU CMC1 COA3 COA4 COA6 COA7 COASY COMT COQ8B COQ9 COX17 COX20 COX4I1 COX5A COX5B COX6A1 COX6B1 COX6C COX7A1 COX7A2 COX7A2L COX7C COX8A COXFA4 CPOX CPT1A CPT2 CRAT CRYZ CS CYB5B CYB5R3 CYC1 CYCS DAP3 DARS2 DBI DBT DCAKD DCTPP1 DCXR DDAH2 DDX1 DDX21 DECR1 DEGS1 DHFR DHRS1 DHRS4 DHRS7B DHTKD1 DHX30 DHX32 DHX36 DIABLO DLAT DLD DLST DMAC2L DNAJA3 DNAJC11 DNAJC19 DNM1L DTYMK DUT ECH1 ECHDC1 ECHS1 ECI1 ECI2 ECSIT EFHD1 EHHADH ELAC2 ETFA ETFB ETFDH ETFRF1 ETHE1 EXD2 EXOG FADS1 FAHD1 FAHD2A FAM162A FARS2 FAS FASN FASTKD4 FBXO7 FDPS FDX1 FDX2 FDXR FECH FEN1 FH FIS1 FKBP10 FKBP4 FKBP8 FLAD1 FTH1 FXN GADD45GIP1 GATC GCDH GCSH GFM1 GFM2 GHITM GK GLOD4 GLRX5 GLS GLUD1 GOLPH3 GOT2 GPD2 GPX1 GPX4 GRHPR GRPEL1 GRSF1 GSR GSTK1 GSTP1 GUK1 HADH HADHA HADHB HAGH HARS2 HAX1 HCCS HDHD5 HEBP1 HEBP2 HIBADH HIBCH HIGD1A HIGD2A HINT1 HINT2 HINT3 HK1 HK2 HLA-A HMGCL HSD17B10 HSD17B4 HSDL2 HSPA9 HSPD1 HSPE1 HTATIP2 HTRA2 IARS2 IDE IDH2 IDH3A IDH3B IDH3G IDI1 IMMT ISCA2 ISCU ISOC2 IVD KANK2 KARS1 KGD4 KIF1B KYAT3 LACTB LACTB2 LAP3 LARS2 LDHB LETM1 LIG3 LOC102724023 LONP1 LRPPRC LYRM4 LYRM7 MACROD1 MAIP1 MALSU1 MAVS MCAT MCCC1 MCCC2 MCEE MCU MCUB MDH2 ME2 ME3 MECR METTL15 MFF MFN1 MFN2 MGARP MGST1 MGST3 MICOS10 MICOS13 MICU1 MICU2 MIGA1 MIMS2 MIPEP MIX23 MMAA MMAB MMP2 MMUT MPC2 MPST MPV17 MRM3 MRPL1 MRPL10 MRPL11 MRPL12 MRPL13 MRPL14 MRPL15 MRPL16 MRPL17 MRPL18 MRPL19 MRPL2 MRPL20 MRPL21 MRPL22 MRPL23 MRPL24 MRPL27 MRPL28 MRPL3 MRPL30 MRPL33 MRPL34 MRPL37 MRPL38 MRPL39 MRPL4 MRPL40 MRPL41 MRPL42 MRPL43 MRPL44 MRPL45 MRPL46 MRPL47 MRPL49 MRPL50 MRPL53 MRPL54 MRPL55 MRPL57 MRPL58 MRPL9 MRPS10 MRPS14 MRPS15 MRPS16 MRPS17 MRPS18A MRPS18B MRPS2 MRPS21 MRPS22 MRPS23 MRPS25 MRPS26 MRPS27 MRPS28 MRPS30 MRPS31 MRPS34 MRPS35 MRPS5 MRPS6 MRPS7 MRPS9 MRRF MSRA MSRB2 MSRB3 MSTO1 MT-ATP6 MT-ATP8 MT-CO2 MT-CO3 MT-CYB MT-ND3 MT-ND4 MTCH1 MTCH2 MTFR1 MTFR1L MTHFD1L MTHFD2 MTIF2 MTIF3 MTOR MTPAP MTRES1 MTX1 MTX2 MTX3 MYG1 NADK2 NAXD NAXE NDUFA10 NDUFA11 NDUFA12 NDUFA13 NDUFA2 NDUFA3 NDUFA5 NDUFA6 NDUFA7 NDUFA8 NDUFA9 NDUFAB1 NDUFAF2 NDUFAF3 NDUFAF4 NDUFB1 NDUFB10 NDUFB11 NDUFB3 NDUFB4 NDUFB5 NDUFB6 NDUFB8 NDUFB9 NDUFC2 NDUFS1 NDUFS2 NDUFS3 NDUFS4 NDUFS5 NDUFS6 NDUFS7 NDUFS8 NDUFV1 NDUFV2 NDUFV3 NFS1 NFU1 NIF3L1 NIPSNAP1 NIPSNAP2 NIPSNAP3A NIT1 NIT2 NLN NLRX1 NME3 NME6 NNT NRDC NSUN2 NT5DC2 NT5DC3 NUBPL NUDT1 NUDT19 NUDT2 NUDT5 NUDT9 OAT OCIAD1 OCIAD2 OGDH OPA1 OXA1L OXCT1 OXR1 PAICS PARK7 PC PCCA PCK2 PDE12 PDHA1 PDHB PDHX PDP1 PDZD8 PEX11B PFDN2 PFDN4 PGAM5 PHB1 PHB2 PITRM1 PLPBP PLSCR3 PMPCA PMPCB PNKD PNPO PNPT1 POLDIP2 POR PPA2 PPIF PPOX PPP6C PRDX2 PRDX3 PRDX4 PRDX5 PRDX6 PREP PREPL PRKACA PRORP PTCD3 PTGES2 PTPMT1 PTRH1 PTRH2 PUS1 PYCR1 PYCR2 QDPR RAB32 RARS2 RBFA RDH13 RDH14 REXO2 RHOT1 RHOT2 RIDA RMDN1 RMDN3 RMND1 RP2 RPL23 RPS3 SACS SAMM50 SARS2 SCO1 SCP2 SDHA SDHAF2 SDHAF4 SDHB SELENOO SERAC1 SFXN1 SFXN3 SH3GLB1 SHC1 SHMT2 SIRT3 SIRT5 SLC25A1 SLC25A10 SLC25A11 SLC25A12 SLC25A13 SLC25A20 SLC25A22 SLC25A24 SLC25A3 SLC25A4 SLC25A5 SLC25A6 SLC27A3 SLC44A1 SLIRP SMDT1 SMIM20 SNAP29 SND1 SOD1 SOD2 SPATA20 SPNS1 SPR SPRYD4 SPTLC2 SQOR SRC SSBP1 STOM STOML2 STX17 SUCLA2 SUCLG1 SUCLG2 SUPV3L1 SURF1 SYNJ2BP TACO1 TARS2 TFAM TFB1M TIGAR TIMCC TIMM10 TIMM13 TIMM22 TIMM29 TIMM44 TIMM50 TIMM8A TIMM8B TIMM9 TMEM11 TMEM126A TMEM14C TMEM205 TMEM65 TOMM20 TOMM22 TOMM34 TOMM40 TOMM5 TOMM6 TOMM7 TOMM70 TRAP1 TRIAP1 TRMT10C TRMT5 TRNT1 TSFM TSPO TST TUFM TXN2 TXNRD1 TXNRD2 TYMS UBA1 UQCC1 UQCC2 UQCR10 UQCR11 UQCRB UQCRC1 UQCRC2 UQCRFS1 UQCRH UQCRQ URI1 VDAC1 VDAC2 VDAC3 VPS13C VRK2 VWA8 WARS2 YARS2 YME1L1

Column: mmc3.xlsx-VLCAD_mito_p_0_05-Genes
Caption: Multimedia component 3
Genes (96): AASS ACAA2 ACACA ACAD9 ACADS ACADVL ACSL1 AHCYL1 ALDH2 ALDH3A2 ALDH6A1 ALDH7A1 ARF5 ARL2 ARMCX3 ATP5F1D ATPAF1 BCKDHB CARD19 CASP3 CCDC90B CDK1 CLPB CLPP CMC1 COA4 COASY COQ8B COX17 CRAT DHRS4 DHTKD1 DHX32 DHX36 DLST DNAJC11 ELAC2 ETFRF1 FADS1 FKBP4 GADD45GIP1 GK HDHD5 HIGD1A HSPA9 IDH3B IMMT ISCU LAP3 LARS2 LETM1 LYRM7 MAIP1 MICOS10 MMP2 MRPL40 MRPL41 MRPL43 MRPL49 MRPL54 MRPL55 MRPS31 MTCH1 MTPAP MTRES1 NADK2 NAXD NDUFA12 NDUFA2 NDUFA5 NDUFB1 NDUFB8 NDUFS6 NDUFS8 NDUFV2 NFU1 NIPSNAP2 PCCA PTCD3 PTRH1 RARS2 SARS2 SDHAF4 SERAC1 SFXN3 SIRT5 SLC25A24 SNAP29 SSBP1 STOM TACO1 TSFM TSPO TUFM UQCRB VPS13C

Column: mmc3.xlsx-TFP_mito_proteins-Genes
Caption: Multimedia component 3
Genes (626): AARS2 ABAT ABCB6 ABCB7 ABCD3 ABCE1 ABHD10 ABHD11 ACAA1 ACAA2 ACACA ACAD9 ACADM ACADSB ACADVL ACAT1 ACLY ACO2 ACOT13 ACOT7 ACOT9 ACP1 ACSF2 ACSL1 AFG3L2 AGK AHCYL1 AIFM1 AIP AK2 AK3 AK4 AK6 AKR7A2 ALDH18A1 ALDH1B1 ALDH1L1 ALDH1L2 ALDH2 ALDH3A2 ALDH4A1 ALDH6A1 ALDH7A1 ALDH9A1 APEX1 APOO APOOL ARF5 ARL2 ARMCX1 ARMCX2 ARMCX3 ATAD1 ATAD3A ATF2 ATP5F1A ATP5F1B ATP5F1C ATP5F1D ATP5IF1 ATP5ME ATP5MF ATP5MG ATP5MJ ATP5MK ATP5PB ATP5PD ATP5PO ATPAF1 BAD BAX BCAT2 BCKDHA BCKDHB BCKDK BCL2L1 BCL2L13 BCS1L BID BLOC1S1 BNIP1 BNIP3 BNIP3L C1QBP C8orf82 CAD CARD19 CARS2 CASP3 CAT CAVIN1 CBR3 CCDC90B CDK1 CHCHD1 CHCHD2 CHCHD3 CHCHD4 CHCHD6 CHPF CIAPIN1 CISD1 CLPB CLPP CLPX CLU CMC1 COA3 COA4 COA6 COA7 COASY COMT COQ8B COX17 COX20 COX4I1 COX5A COX5B COX6A1 COX6B1 COX6C COX7A2 COX7A2L COX7C COX8A COXFA4 CPOX CPT1A CPT2 CRAT CRYZ CS CYB5B CYB5R3 CYC1 CYCS DAP3 DARS2 DBI DBT DCAKD DCXR DDAH2 DDX1 DDX21 DECR1 DEGS1 DHFR DHRS1 DHRS4 DHRS7B DHX30 DHX32 DHX36 DIABLO DLAT DLD DLST DMAC2L DNAJA3 DNAJC11 DNAJC19 DNM1L DTYMK DUT ECH1 ECHDC1 ECHS1 ECI1 ECI2 EFHD1 ELAC2 ETFA ETFB ETFDH ETFRF1 ETHE1 EXD2 EXOG FADS1 FAHD1 FAHD2A FAM162A FARS2 FAS FASN FASTKD4 FBXO7 FDPS FDX1 FDX2 FDXR FECH FEN1 FH FIS1 FKBP10 FKBP4 FKBP8 FLAD1 FTH1 FXN GADD45GIP1 GATC GCDH GCSH GFM1 GFM2 GHITM GK GLOD4 GLRX5 GLS GLUD1 GOLPH3 GOT2 GPD2 GPX1 GPX4 GRHPR GRPEL1 GRSF1 GSR GSTK1 GSTP1 GUK1 HADH HADHA HADHB HAGH HARS2 HAX1 HCCS HDHD5 HEBP1 HEBP2 HIBADH HIBCH HIGD1A HIGD2A HINT1 HINT2 HINT3 HK1 HK2 HMGCL HSD17B10 HSD17B4 HSDL2 HSPA9 HSPD1 HSPE1 HTRA2 IARS2 IDE IDH2 IDH3A IDH3B IDH3G IDI1 IMMT ISCA2 ISCU IVD KANK2 KARS1 KGD4 KYAT3 LACTB LACTB2 LAP3 LARS2 LDHB LETM1 LIG3 LOC102724023 LONP1 LRPPRC LYRM7 MACROD1 MAIP1 MALSU1 MAVS MCCC1 MCCC2 MCEE MCU MDH2 ME2 MECR MFF MFN1 MGARP MGST1 MGST3 MICOS10 MICOS13 MICU1 MIGA1 MIMS2 MIX23 MMAA MMAB MMP2 MMUT MPC2 MPST MRM3 MRPL1 MRPL11 MRPL12 MRPL13 MRPL14 MRPL15 MRPL16 MRPL17 MRPL18 MRPL19 MRPL2 MRPL20 MRPL21 MRPL23 MRPL24 MRPL27 MRPL28 MRPL3 MRPL30 MRPL33 MRPL34 MRPL37 MRPL38 MRPL39 MRPL4 MRPL40 MRPL41 MRPL42 MRPL43 MRPL44 MRPL45 MRPL46 MRPL47 MRPL49 MRPL50 MRPL53 MRPL54 MRPL55 MRPL57 MRPL58 MRPL9 MRPS10 MRPS14 MRPS15 MRPS16 MRPS17 MRPS18A MRPS18B MRPS21 MRPS22 MRPS23 MRPS25 MRPS26 MRPS27 MRPS28 MRPS30 MRPS31 MRPS34 MRPS35 MRPS5 MRPS6 MRPS7 MRPS9 MRRF MSRA MSRB2 MSRB3 MSTO1 MT-ATP6 MT-ATP8 MT-CO2 MTCH1 MTCH2 MTFR1 MTFR1L MTHFD1L MTHFD2 MTIF3 MTOR MTRES1 MTX1 MTX2 MTX3 MYG1 NADK2 NAXD NAXE NDUFA10 NDUFA11 NDUFA12 NDUFA13 NDUFA2 NDUFA3 NDUFA5 NDUFA6 NDUFA7 NDUFA8 NDUFA9 NDUFAB1 NDUFAF2 NDUFAF3 NDUFAF4 NDUFB1 NDUFB10 NDUFB11 NDUFB3 NDUFB4 NDUFB6 NDUFB8 NDUFB9 NDUFC2 NDUFS1 NDUFS2 NDUFS3 NDUFS4 NDUFS5 NDUFS6 NDUFS7 NDUFS8 NDUFV1 NDUFV2 NDUFV3 NFS1 NFU1 NIF3L1 NIPSNAP1 NIPSNAP2 NIPSNAP3A NIT1 NIT2 NLN NME3 NNT NRDC NSUN2 NT5DC2 NUBPL NUDT1 NUDT2 NUDT5 NUDT9 OAT OCIAD1 OCIAD2 OGDH OPA1 OXA1L OXCT1 OXR1 PAICS PARK7 PC PCCA PCCB PCK2 PDE12 PDHA1 PDHB PDHX PDP1 PDZD8 PEX11B PFDN2 PFDN4 PGAM5 PHB1 PHB2 PITRM1 PLPBP PLSCR3 PMPCA PMPCB PNKD PNPO PNPT1 POLDIP2 POR PPA2 PPIF PRDX2 PRDX3 PRDX4 PRDX5 PRDX6 PREP PREPL PRKACA PRORP PTCD3 PTGES2 PTPMT1 PTRH1 PTRH2 PUS1 PYCR1 PYCR2 QDPR RAB32 RBFA RDH13 RDH14 REXO2 RHOT1 RHOT2 RIDA RMDN1 RMDN3 RMND1 RP2 RPL23 RPS3 SAMM50 SARS2 SCO1 SCO2 SCP2 SDHA SDHAF2 SDHAF4 SDHB SELENOO SFXN1 SFXN3 SH3GLB1 SHC1 SHMT2 SLC25A1 SLC25A11 SLC25A12 SLC25A13 SLC25A20 SLC25A22 SLC25A24 SLC25A3 SLC25A4 SLC25A5 SLC25A6 SLC44A1 SLIRP SMDT1 SMIM20 SNAP29 SND1 SOD1 SOD2 SPNS1 SPR SPRYD4 SPTLC2 SQOR SRC SSBP1 STOM STOML2 STX17 SUCLA2 SUCLG1 SUCLG2 SYNJ2BP TACO1 TFAM TIGAR TIMCC TIMM10 TIMM13 TIMM44 TIMM50 TIMM8A TIMM8B TIMM9 TIMMDC1 TMEM11 TMEM126A TMEM205 TMEM65 TOMM20 TOMM22 TOMM34 TOMM40 TOMM5 TOMM6 TOMM7 TOMM70 TRAP1 TRIAP1 TRMT10C TRMT5 TRNT1 TSFM TSPO TST TUFM TXN2 TXNRD1 TXNRD2 TYMS UBA1 UQCC1 UQCC2 UQCR10 UQCR11 UQCRB UQCRC1 UQCRC2 UQCRFS1 UQCRH UQCRQ URI1 VDAC1 VDAC2 VDAC3 VPS13C VRK2 VWA8 WARS2 YARS2 YME1L1

Column: mmc3.xlsx-TFP_mito_p_0_05-Genes
Caption: Multimedia component 3
Genes (25): ACACA ARL2 ATP5F1D CAT CHCHD6 COASY COX17 DLST FKBP10 FKBP4 HAX1 HDHD5 HSPA9 KANK2 LYRM7 MIMS2 MMAB MRPL30 MRPL49 MRPL55 MSRB3 MTIF3 NAXD POR TIMCC
